Paper: PMC8956961
Source: Rummagene, which extracts columns of genes from supplementary tables. Genes are given as human symbols even where the study used another organism, and not in the table's order.

Column: main.nxml--host_gene
Caption: [64], [65]]. Moreover, we showed the top 5 most cited articles for these circRNAs (**Table 7**)  Articles of circRNAs that have been mainly investigatedCDR1FOXO3HIPK3ITCHMTO1SMARCA5ZNF609
Genes (6): ITCH, HIPK3, FOXO3, ZNF609, SMARCA5, MTO1
